Paper: PMC10020226
Source: Rummagene, which extracts columns of genes from supplementary tables. Genes are given as human symbols even where the study used another organism, and not in the table's order.

Column: fonc-13-1081655.nxml--Tumor_type
Caption: 6 to 7 (mean: 6.26). Basic information of the included studies was summarized in **Table 1**  Basic information of included articlesBCECHCCPCLCUBCGCGBC
Genes (5): UBC, QPCT, GC, PC, HYCC1
